Source: Rummagene, which extracts columns of genes from supplementary tables. Genes are given as human symbols even where the study used another organism, and not in the table's order.

Genes (36): CXCL6 CREB3L3 MMP9 VASP MAP2K3 BCL2L1 CREB5 RXRA HLA-B PTEN FCGR2A WAS NCF1 CXCL1 FCGR3B CAMK2A TNFRSF1A CAMK2B KLC3 TUBB4A TUBB2A CSF3R IFNGR2 CACNA1A PYCARD IL6R HLA-A HLA-C WNT6 GADD45G TGFA ACTN1 CSF1 FADD EPOR CCL5
Column: main.nxml-Table_1-top_5_upregulated_genes

Genes (15): FLT3 DOCK1 NFKBIA FN1 EEA1 AKT3 PIK3R1 CNTF TFRC PLCB4 JUN FOS NDUFV2 PLCB1 CXCL8
Column: main.nxml-Table_1-Unnamed_5

Paper: PMC11015462
